Paper: PMC11092839
Gene lists read by software from the paper's tables and supplementary files (Rummagene). Names were converted to human gene symbols, whatever the organism studied; row order is not kept.

Column: nihpp-rs4289524v1.nxml-Table_1-Mammalian_Homologue
Genes (12): MRNIP PCNA EME1 MSH6 FANCI POLH RIF1 MSH2 RECQL4 MLH1 TIPIN TIMELESS
